Paper: PMC12895686
Source: Rummagene, which extracts columns of genes from supplementary tables. Genes are given as human symbols even where the study used another organism, and not in the table's order.

Column: Supplementaryfile1.docx-2-Name
Genes (30): JAK1, FYN, MAPK9, MAPK8, PDGFRA, JAK2, HDAC1, MAPK3, MAPK1, PDGFRB, PTPN2, ERBB2, STAT3, HSP90AA1, ESR2, CYP3A4, PIK3R1, TYK2, PIK3CD, MAPK14, ESR1, CARM1, EGFR, PGR, KDR, HIF1A, CYP2C19, PTPN11, HSP90AB1, JAK3
